Paper: PMC5511510
Gene lists read by software from the paper's tables and supplementary files (Rummagene). Names were converted to human gene symbols, whatever the organism studied; row order is not kept.

Column: NIHMS72714-supplement-Supplementary_Table_1.xlsx-list_of_variants-Gene_refGene
Caption: more strongly associated with UC (the remaining 37 were equally associated with both subtypes, **Supplementary Table 1**)
Genes (177): ADAM15, AMT, ANKRD55, AP4B1, APEH, ARIH2, ASCC2, ATG16L1, ATP2A1, ATRIP, ATXN2L, BACH2, BANK1, BCL2L15, BSN, C1orf141, C3orf18, C3orf62, CACNA2D2, CAMKV, CARD9, CCDC51, CCDC71, CCL2, CCR6, CD40, CD6, CDC37, CDHR4, CDKAL1, CELSR3, CIMIP7, CISD1, CLN3, COL7A1, CPEB4, CRB1, CREM, CUL2, CXCR5, CYLD, DAG1, DENND1B, DNLZ, DOCK3, EFNA1, ENTR1, ERAP2, ERRFI1, FCGR2A, FCGR2B, FCGR2C, FUT2, GALC, GNAI2, GNAT1, GPR65, GPX1, GSDMB, HORMAD2, IFIH1, IFRD2, IHO1, IKZF3, IL10, IL18R1, IL23R, IL27, IL2RA, IL33R, INAVA, IP6K1, IP6K2, IPMK, IRF5, IRGM, ITGAL, ITLN1, JAK2, JAZF1, KEAP1, KIF21B, KLHDC8B, KSR1, LACC1, LNPEP, LRRK2, LSMEM2, MAP3K8, MAPKAPK3, MMEL1, MON1A, MST1, MST1R, MTMR3, MUC19, NCKIPSD, NDFIP1, NEFH, NF2, NICN1, NKD1, NKX2-3, NOD2, NOTCH1, NPRL2, NXPE1, NXPE4, P4HTM, PARK7, PDE4A, PFKFB4, PKIG, PLXNB1, PRKAR2A, PRXL2B, PTPN2, PTPN22, PTPRK, PUS10, QRICH1, RASGRP1, RAVER1, RBM5, RBM6, REL, REV3L, RHOA, RMI2, RNASET2, RNF123, RNF186, RPL3, RSBN1, RSPO3, SBNO2, SEC16A, SEMA3B, SEMA3F, SH2B1, SHISA5, SKAP2, SLC22A5, SLC25A20, SLC26A3, SLC38A3, SMAD3, SMIM3, SNAPC4, SNX20, SOCS1, SP140, SPRED2, STAT3, STAT4, TCTA, THADA, TMA7, TMEM89, TNFRSF14, TNFSF15, TNFSF8, TNP2, TRAF3IP2, TRAIP, TUFM, TUSC2, TYK2, UBE2L3, UQCR10, USP4, YDJC, ZMAT5, ZMIZ1, ZNF300, ZNF365, ZPBP2

Column: NIHMS72714-supplement-Supplementary_Table_1.xlsx-list_of_variants-TFBS
Caption: more strongly associated with UC (the remaining 37 were equally associated with both subtypes, **Supplementary Table 1**)
Genes (18): BATF, EBF1, ELF1, EP300, HNF4A, JUN, POU2F2, PRDM1, RAD21, RFX5, SMC3, SOAT1, SP1, TAL1, TCF12, TCF7L2, TRIM28, TRIM63

Column: emss-72714.nxml--Annotation
Genes (16): CARD9, GPR35, HNF4A, IFIH1, IKZF1, IL12B, IL23R, IL2RA, JAK2, LRRK2, NKX2-3, NOD2, PRDM1, PTPN22, SMAD3, TYK2
